Paper: PMC2886038
Source: Rummagene, which extracts columns of genes from supplementary tables. Genes are given as human symbols even where the study used another organism, and not in the table's order.

Column: pntd.0000710.s005.xls-Supp_Table_4_DSS-DSS
Caption: were differentially expressed (878 up-regulated and 325 down-regulated) in DSS acute samples (Figure 2A, **Table S4**)  Identification of genes that are significantly upregulated in acute DSS samples relative to convalescent samples by two-way supervised comparisons using SAM.(0.11 MB XLS)  Click here for additional data file
Genes (745): ABCE1, ACADM, ACOT13, ACOT7, ACTL6A, ADA, ADH5, ADSL, AEN, AHCY, AKR1A1, ALDH18A1, ALG14, ALG5, ALG8, ALYREF, ANKRD39, APOBEC3C, APOO, APTX, AQP3, ARF4, ARID4B, ARPC5L, ASCC3, ASNS, ATAD3B, ATP1B3, ATP2A2, ATP5F1A, ATP5F1C, ATP5IF1, ATP5MC1, ATP5MC3, ATP5PD, ATP5PO, ATXN10, AURKAIP1, BARD1, BCAS2, BCCIP, BCL2L12, BIRC5, BLM, BLNK, BOLA3, BPNT1, BTG3, BUB3, BZW2, C1QBP, CALU, CANX, CAPRIN1, CASP3, CASP6, CBX3, CCDC34, CCDC43, CCDC47, CCDC50, CCDC51, CCNB2, CCNQ, CCT2, CCT5, CCT6A, CCT7, CCT8, CD27, CD320, CD38, CD59, CDK7, CEBPZ, CENPM, CENPU, CHAF1A, CHCHD1, CHCHD2, CHCHD3, CIAO1, CISD1, CKS1B, CKS2, CLDN7, CLEC2D, CLPP, CLPTM1L, CNOT7, CNOT9, CNPY2, COA3, COA4, COG8, COMMD1, COPB1, COPB2, COPS4, COPS5, COPS6, COX17, COX5A, COX5B, COX7A2, CPSF3, CPSF4, CREB3, CRELD2, CRLS1, CRTC1, CSE1L, CSTF2, CUTC, CWF19L1, CXXC5, CYC1, DAD1, DBI, DCAF13, DCPS, DCTN6, DCTPP1, DCUN1D5, DDOST, DDX1, DDX11, DDX39A, DDX50, DDX52, DERA, DERL2, DHFR, DHX15, DHX36, DLD, DNAJA1, DNAJB11, DNAJC1, DNAJC15, DNAJC21, DNAJC3, DNAJC9, DNM1L, DONSON, DPAGT1, DPH3, DPM1, DRG1, DSN1, DUSP12, DYNC1I2, DYRK4, E2F5, EAF2, EBNA1BP2, EBP, EBPL, ECI1, EDEM1, EDEM2, EEF2KMT, EIF2A, EIF2AK3, EIF2B2, EIF4E2, EIF5A, ELP2, EMC8, EMG1, EPRS1, ERGIC2, ERH, ETF1, ETFA, ETFB, EXOSC1, EXOSC8, FABP5, FAM3C, FARSB, FBXO22, FEN1, FH, FKBP11, FKBP3, FUBP1, FXR1, GADD45GIP1, GALK2, GART, GINS2, GLO1, GLRX2, GLRX3, GLT8D1, GMDS, GMNN, GMPPA, GMPPB, GNL3, GNPAT, GOLPH3L, GOLT1B, GOSR2, GOT1, GOT2, GPN1, GPN2, GTF2A2, GTF2B, GTF2E2, GTF2H1, GTF3A, GTF3C3, GTF3C6, GTPBP4, GTPBP8, GYG1, H1-2, H2AX, H2AZ1, H2AZ2, H4C15, HADH, HAT1, HAUS1, HAUS2, HAVCR2, HAX1, HBS1L, HDAC2, HDDC2, HDDC3, HINT2, HMGB2, HMGN2, HNRNPH1, HNRNPR, HPRT1, HSD17B10, HSD17B7, HSF1, HSP90B1, HSPA4, HSPA9, HSPD1, HSPE1, IARS1, ICMT, IDH2, IDH3A, IFI27L1, IFNAR2, IFT27, ILF2, IPO5, IREB2, IRF4, ISG20, ITM2C, KCNA3, KDELR2, KLC1, KMT5A, KPNA2, KRT10, KTI12, KTN1, LAGE3, LDHA, LGMN, LGTN, LMAN1, LRR1, LRRC42, LRRC59, LSM12, LSM2, LSM3, LTV1, LYPLA1, MAGED1, MAGEH1, MAGOH, MAN1A1, MANEA, MANF, MBTPS1, MCEE, MCM2, MCM3, MCM4, MCM6, MCM7, MCTS1, MCUR1, MDH1, MDH2, MDP1, MEA1, MED27, MED6, MED8, MEI1, METAP2, METTL2A, METTL2B, METTL5, METTL6, MGAT2, MICOS13, MIPEP, MLH1, MORF4L2, MPG, MRPL11, MRPL12, MRPL14, MRPL15, MRPL16, MRPL17, MRPL19, MRPL21, MRPL22, MRPL23, MRPL24, MRPL27, MRPL3, MRPL30, MRPL33, MRPL34, MRPL36, MRPL37, MRPL39, MRPL40, MRPL41, MRPL43, MRPL45, MRPL46, MRPL47, MRPL48, MRPL49, MRPL51, MRPL52, MRPL54, MRPL55, MRPL57, MRPL9, MRPS10, MRPS11, MRPS12, MRPS14, MRPS15, MRPS16, MRPS17, MRPS18A, MRPS18B, MRPS18C, MRPS22, MRPS23, MRPS24, MRPS27, MRPS30, MRPS31, MRPS33, MRPS7, MRTO4, MSH6, MSTO1, MT1E, MT1X, MTCH2, MTDH, MTHFD1, MTHFD1L, MTHFD2, MXD3, MYCBP, MZT2B, NAA15, NARS1, NASP, NAT9, NCAPD3, NCBP1, NDC1, NDUFA12, NDUFA13, NDUFA7, NDUFA8, NDUFA9, NDUFAB1, NDUFAF1, NDUFB10, NDUFB3, NDUFB4, NDUFB7, NDUFB8, NDUFB9, NDUFC2, NDUFS3, NDUFS4, NDUFS5, NDUFS6, NDUFS8, NDUFV2, NENF, NFU1, NFX1, NGLY1, NHP2, NIF3L1, NIFK, NIP7, NIPA2, NME1, NME2, NOL11, NOLC1, NOMO2, NONO, NOP16, NOP56, NOP58, NSD2, NSUN2, NT5C, NTHL1, NUDT18, NUDT2, NUDT21, NUDT5, NUP107, NUP155, NUP37, NUP85, NUP88, NUS1, NUSAP1, NUTF2, NXT1, OPTC, ORC3, OSBPL10, P2RX5, PABPC4, PAFAH1B3, PAICS, PAK1IP1, PALM2AKAP2, PARK7, PCBP3, PCCB, PCLAF, PCNA, PCYT1A, PDCD2, PDCD2L, PDCD5, PDCL3, PDHA1, PDIA4, PDIA5, PDIA6, PDXK, PDXP, PDZD11, PEX13, PEX19, PFDN1, PGM3, PHB2, PIF1, PIGT, PIM2, PIN1, PLPP5, PMM2, PMPCB, PMVK, PNOC, POLA2, POLD2, POLDIP2, POLR1F, POLR2D, POLR2H, POLR2I, POLR3K, POP4, PPA1, PPHLN1, PPIA, PPIB, PPIE, PPIH, PPP1R16B, PPP3CC, PRDM15, PRDX1, PREB, PRIM1, PRMT5, PRPF38A, PSAT1, PSMA2, PSMA3, PSMA4, PSMA5, PSMA6, PSMA7, PSMB1, PSMB2, PSMB3, PSMB5, PSMB6, PSMC2, PSMD14, PSMD8, PSME2, PSMG1, PSPC1, PTPMT1, PTPN22, PTPRCAP, PTRH2, PTTG1, PUS1, PUS3, PUSL1, PWP1, PXMP2, R3HDM1, RABEPK, RACGAP1, RAD17, RAD51C, RAN, RANBP1, RANGRF, RAP1GDS1, RARS1, RBBP7, RBM34, RBM45, RCC1L, RCN2, RECQL, REXO2, REXO4, RFC2, RFC4, RFT1, RMDN1, RNASEH1, RNASEH2A, RNASEH2B, RNASEH2C, RNF115, RPA3, RPF2, RPL22L1, RPL26L1, RPL39L, RPL7L1, RPLP0, RPN1, RPN2, RPS11, RPS19BP1, RPS6KB2, RRM1, RRP15, RTCA, RUVBL2, SAR1B, SCD, SDF2L1, SDHB, SEC23B, SEC24D, SEC61A1, SEC61B, SEC61G, SELENOK, SELENOS, SERF2, SFXN4, SHMT2, SIVA1, SKIC8, SLAMF7, SLC25A20, SLC25A23, SLC25A33, SLC25A5, SLC30A5, SLC35B1, SLC35F2, SMG1, SMN2, SMPD4, SNF8, SNRNP27, SNRNP40, SNRPA1, SNRPC, SNRPD3, SNRPE, SNRPF, SNRPG, SNU13, SNX17, SNX5, SOD1, SPCS1, SPCS2, SPCS3, SRM, SRP19, SRP68, SRP72, SRPRB, SRSF1, SRSF9, SS18, SSB, SSBP1, SSR1, SSR3, SSR4, STARD7, STMN1, STOML2, STRAP, STT3A, SUB1, SUCLA2, SUCLG1, SUGT1, SURF1, SYNCRIP, SYVN1, TARS1, TARS2, TBC1D7, TBCE, TBL2, TCP1, TDG, TFB2M, TFRC, THOP1, TIAL1, TIMM13, TIMM17A, TIMM23, TIMM44, TMC3, TMED2, TMED3, TMED4, TMED7, TMEM106C, TMEM126A, TMEM156, TMEM160, TMX2, TNFRSF17, TOMM22, TOP1, TOPBP1, TOR3A, TPD52, TPM4, TRADD, TRAM1, TRAPPC2L, TRAPPC6A, TRMT5, TRUB2, TSFM, TUBA1C, TUBG1, TUFM, TXN, TXNDC11, TXNDC17, TXNL1, TXNL4A, TYMS, TYW3, UAP1, UBA2, UBE2C, UBE2G1, UBE2J1, UBE2N, UBE2S, UBE3A, UBIAD1, UBL4A, UCHL3, UCHL5, UFC1, UFD1, UMPS, UNG, UQCRC2, UQCRFS1, UQCRH, UQCRQ, USP1, USP39, UTP11, UTP4, UXT, VARS1, VDAC1, VDAC3, VPS25, VPS54, WASHC3, WBP1, WDR18, WDR4, WDR41, WDR70, WDR75, WEE1, XBP1, YARS1, YARS2, YIF1A, YME1L1, ZC3HC1, ZDHHC16, ZDHHC4, ZFTRAF1, ZNF511, ZNF593, ZNF688, ZNF706, ZPR1

Column: pntd.0000710.s006.xls-DF_vs_DSS-GENE_SYMBOL
Caption: false discovery rate of 5%. Genes identified through these two-way comparisons are listed in **Table S5**  Identification of genes that are significantly different between patients of different clinical classifications by two-way supervised comparisons using SAM.(0.03 MB XLS)  Click here for additional data file
Genes (148): ABHD13, ACADM, ACRBP, ANP32E, ANPEP, ATOSA, B3GNT2, BDP1, BET1, BIRC2, BMI1, BUB1, C1GALT1C1, CASP3, CCL3L3, CCNC, CDK17, CEP57, CHMP5, CKS2, CLU, COG6, COMMD6, COX6C, COX7B, CRLS1, CTTN, CXCR2, DCK, DCUN1D5, DDX3Y, DGAT2, DNAJB9, DNAJC15, DPM1, EAF2, EDEM3, EIF2AK3, ERGIC2, FAM3C, FMR1, FPR1, GFI1B, GOLM2, GP9, GRN, HAT1, HBA2, HLTF, HMGB1, HSP90AA1, HSPA13, IER3IP1, IFI44, IFIH1, IMMP1L, IMPA1, ITGA4, KLHL5, LMAN1, LSM3, LSM8, LYL1, LYPLA1, MBNL2, MCEE, MEX3C, MORC3, MPP1, MRPL1, MRPL13, MRPL32, MRPL47, MRPL50, MRPS18C, MRPS33, MTDH, MTX2, MXI1, MYNN, MYT1, NDUFB3, NDUFS4, NFE2, NUDCD2, NUS1, OLIG1, PADI2, PDCD10, PDZK1IP1, PEX2, PPAT, PSMA3, PSMA4, PSMC6, PTAFR, PTAR1, PTBP2, PTS, RAP2A, RB1, RNF24, RPL22L1, RPL26, RPL26L1, RPS27L, RPS7, RXRA, SAR1B, SEC11C, SECTM1, SELENOK, SENP7, SERP1, SLC25A37, SNCA, SNRPE, SNRPG, SORL1, SPCS3, SRSF10, STRADB, STT3B, SUB1, SUZ12, TATDN1, TIMM17A, TIMM8B, TMCO1, TMED5, TMEM123, TMEM161B, TMX1, TNFRSF10C, TNFRSF17, TPD52, TUBB2A, TWF1, TXNDC9, UAP1, UFL1, USO1, USP1, ZC3H15, ZNF184, ZNF644, ZNF92, ZNHIT3

Column: pntd.0000710.s004.xls-Supp_Table_3_DHF-DHF
Caption: genes that were differentially expressed (494 up-regulated, 56 down-regulated) in acute DHF acute samples (**Table S3**)  Identification of genes that are significantly upregulated in acute DHF samples relative to convalescent samples by two-way supervised comparisons using SAM.(0.07 MB XLS)  Click here for additional data file
Genes (430): AARS1, ABCB9, ACO2, ACOT7, ADA, AEN, AHCY, AKR1A1, AKR7A2, ALG5, ALYREF, ANKRD39, APOBEC3C, APOO, AQP3, ARF4, ARHGDIA, ARID3A, ASF1B, ASNS, ASPSCR1, ATAD3A, ATAD3B, ATP13A1, ATP2A2, ATP5F1D, ATP5MC1, ATP5MC3, AURKAIP1, AVEN, BAK1, BARD1, BCKDHA, BCL2L12, BIRC5, BLMH, BOP1, BPNT1, BSCL2, BYSL, CALU, CCDC124, CCDC34, CCDC51, CCNB2, CCT3, CCT7, CD38, CD59, CDC20, CDK18, CDK5, CENPM, CENPU, CHAF1A, CHID1, CISD1, CKS2, CLPTM1L, COA3, COA4, COG4, COG8, COL9A3, COMMD1, COPB2, COPE, COPG1, COPS6, COX5A, COX5B, CPSF1, CPSF3, CREB3, CRELD2, CRTC1, CSNK1E, CSRP1, CSTF2, CXCR6, CYC1, DAD1, DCPS, DCTPP1, DCXR, DDOST, DDX11, DDX39A, DDX49, DDX51, DERL2, DHFR, DNAJB11, DNAJC1, DNAJC15, DNAJC9, DOK3, DONSON, DPAGT1, DSN1, DTYMK, E2F2, EBNA1BP2, EBP, ECI1, EDEM2, EEF2KMT, EIF4A3, EIF5A, ELAC2, EMC8, ENDOG, ERCC1, ETFB, FABP5, FAHD2A, FAHD2B, FANCD2, FBXO22, FBXO41, FDPS, FEN1, FH, FICD, FKBP11, FOXK2, FUBP1, GALM, GART, GEMIN7, GET3, GINS2, GMDS, GMNN, GMPPA, GMPPB, GOSR2, GOT1, GOT2, GPN2, GPS1, GSDMD, GSTZ1, GZMB, H1-2, H2AJ, H2AX, H2AZ2, H4C15, HACL2, HADH, HAUS7, HAX1, HINT2, HM13, HNRNPUL2, HSD17B10, HSD17B7, HSF1, HSP90B1, ICMT, IDH2, IDH3A, IFI27L1, IFI27L2, IFI35, IFT27, IMP4, INPP4A, IRF4, ISG20, ITM2C, JCHAIN, KDELR2, KEAP1, KLC1, KPNA2, KRAS, KRTCAP2, KTI12, LAGE3, LDHA, LIN37, LMNB2, LRPAP1, LRR1, LRRC20, LRRC59, LSM2, MAGED1, MANF, MCAT, MCM2, MCM4, MCM5, MCM6, MCM7, MCUR1, MDH2, MEA1, MED27, MED8, MEI1, METTL13, MICOS13, MLEC, MPG, MPND, MRPL11, MRPL17, MRPL23, MRPL27, MRPL28, MRPL37, MRPL4, MRPL40, MRPL41, MRPL49, MRPL52, MRPL55, MRPL58, MRPS11, MRPS15, MRPS16, MRPS18A, MRPS18B, MRPS24, MRPS7, MRTO4, MSTO1, MT1E, MT1F, MT1X, MTCH2, MTDH, MTHFD1, MTHFD1L, MTX1, MXD3, NACC1, NASP, NDUFA13, NDUFA7, NDUFA9, NDUFAF1, NDUFB10, NDUFB11, NDUFB4, NDUFB7, NDUFB8, NDUFB9, NDUFS6, NDUFS7, NDUFS8, NDUFV3, NELFE, NHP2, NME1, NME2, NMRAL1, NOMO2, NOP56, NPLOC4, NSD2, NT5C, NTHL1, NUDT18, NUDT21, NUSAP1, OGFOD1, OPTC, P2RX5, PAICS, PAQR4, PARP1, PCLAF, PCNA, PDCD6, PDIA4, PDIA5, PDXK, PDZD11, PEMT, PEX16, PFDN1, PFKP, PIDD1, PIF1, PIGT, PIM2, PIN1, PLK1, PMM2, PMVK, PNKP, POLA2, POLD2, POLDIP2, POLR2E, POLR2I, PPIB, PPM1K, PRDX1, PRDX4, PREB, PRIM1, PRMT5, PSMB10, PSMB2, PSMB3, PSMB6, PSMC3, PSMD1, PSMD11, PSMD3, PSMD8, PSME2, PTPRCAP, PTTG1, PUF60, PUS1, PUSL1, PXMP2, R3HCC1, RACGAP1, RANBP1, RFC2, RFC4, RFT1, RIC8A, RNASEH2A, RNASEH2C, RPLP0, RPN1, RPN2, RPS16, RPS19BP1, RPUSD3, RRM1, RUVBL2, SCAND1, SDF2L1, SEC11C, SEC61A1, SEC61B, SEC61G, SELENOS, SFXN4, SHMT2, SLC25A11, SLC25A23, SLC25A4, SLC2A8, SLC35B1, SLC35F2, SLX1B, SMPD1, SNF8, SNRNP40, SNRPF, SNX17, SPATS2, SPCS1, SPCS3, SRM, SRP19, SRP68, SRPRA, SRPRB, SRRM1, SSR1, STMN1, STOML1, STOML2, STYXL1, SURF1, TARS2, TBC1D1, TBC1D7, TBL2, TDG, THOP1, TICAM1, TIMM10, TIMM13, TIMM50, TMC3, TMED4, TMEM106C, TMEM160, TNFRSF17, TOMM40, TOP2A, TOR3A, TPM4, TRADD, TRAM2, TRAPPC2L, TRIP6, TRUB2, TUBA1C, TUBB4B, TUBG1, TUFM, TXNDC11, TXNDC5, TYMS, UAP1, UBE2C, UBE2J1, UBE2S, UBE2T, UCK2, UQCRC1, USP40, VARS1, VDAC1, WBP1, WDR18, WDR4, XBP1, XPO5, YARS1, YIF1A, ZC3HC1, ZNF526, ZNF593, ZNHIT2, ZNRD2, ZPR1

Column: pntd.0000710.s003.xls-Supp_Table_2_DF-DF
Caption: up-regulated, 253 down-regulated in acute DF samples compared to all of the convalescent samples (**Table S2**)  Identification of genes that are significantly upregulated in acute DF samples relative to convalescent samples by two-way supervised comparisons using SAM.(0.10 MB XLS)  Click here for additional data file
Genes (606): ABCB9, ACADVL, ACO2, ACOT13, ACOT2, ACOT7, ACSS1, ACTL6B, ADA, ADRM1, ADSL, AEN, AHCY, AKR1A1, ALG5, ALYREF, ANKRD39, APEH, APOBEC3C, APOO, AQP3, ARF4, ARHGDIA, ARPC1A, ASB16, ASF1B, ASNS, ATAD3B, ATIC, ATOX1, ATP2A2, ATP5F1D, ATP5MC1, ATP5MC3, ATP5MF, AURKAIP1, AVEN, BAK1, BARD1, BCL2L12, BIRC5, BLMH, BLNK, BOLA3, BOP1, BPNT1, BRI3BP, BSCL2, BUD23, BYSL, BZW2, CALU, CARHSP1, CASP6, CBR1, CBX3, CCDC34, CCDC47, CCDC51, CCDC88C, CCM2, CCNB1, CCNB2, CCT3, CCT5, CCT7, CD180, CD27, CD2BP2, CD320, CD38, CD59, CDK18, CDK2AP2, CDK4, CDK5, CENPM, CENPU, CHAF1A, CHID1, CIAO1, CISD1, CKS2, CLDN7, CLPP, CLPTM1L, CNOT7, COA3, COG4, COG8, COMMD1, COMTD1, COPB2, COPE, COPG1, COPS6, COX5A, COX5B, COX8A, CPNE5, CPSF1, CPSF3, CPSF4, CPT2, CREB3, CRELD2, CRTC1, CSE1L, CSNK1E, CSRP1, CSTF2, CTPS1, CXXC1, CYC1, CYP11B1, DAD1, DAP3, DCPS, DCTPP1, DCXR, DDB2, DDOST, DDX11, DDX23, DDX39A, DDX49, DDX55, DERL2, DEXI, DHFR, DHX30, DNAJB11, DNAJC1, DNAJC15, DNAJC3, DONSON, DPAGT1, DPH1, DPH2, DPP3, DRG1, DSN1, DTYMK, DUS1L, DYNLRB1, E2F2, EBNA1BP2, EBP, ECI1, EDEM2, EEF2KMT, EIF2B4, EIF2B5, EIF4A3, EIPR1, ELAC2, EMC8, ENDOG, EPRS1, ETFB, FABP5, FAHD2A, FAHD2B, FANCI, FARSB, FASTK, FBH1, FBXO22, FDPS, FEN1, FH, FICD, FKBP11, FKBP2, FOXK2, GALM, GAPDH, GART, GBA2, GCDH, GEMIN7, GET3, GINS2, GMDS, GMNN, GMPPA, GMPPB, GOSR2, GOT1, GOT2, GPN2, GPS1, GRK3, GRM4, GSTZ1, GTF3C5, GTF3C6, GYG1, GZMB, H1-2, H2AC17, H2AJ, H2AX, H2AZ2, H2BC9, H3-7, H4C15, HACL2, HADH, HAUS7, HAX1, HINT2, HM13, HMGCL, HNRNPD, HNRNPF, HNRNPM, HNRNPR, HNRNPUL2, HSD17B10, HSF1, HSP90B1, HSPA4, ICMT, IDH2, IDH3A, IDH3G, IFI27L1, IFI27L2, IFI35, IFT27, IK, ILF2, IMMT, IMP4, IRAK1, IRF4, ISG20, ITGB7, ITM2C, JPT1, KCNA3, KDELR2, KDM1A, KEAP1, KIF22, KLC1, KLHDC4, KMT5A, KPNA2, KRAS, KRTCAP2, KTI12, LAGE3, LCMT1, LDHA, LGMN, LIG1, LIME1, LIN52, LMNB2, LONP1, LRR1, LRRC59, LSM12, LSM2, LYPLA2, MAGED1, MAGED2, MANF, MAP4K1, MAPKAPK2, MBTPS1, MCAT, MCM2, MCM3, MCM4, MCM5, MCM6, MCM7, MCUR1, MDH2, MEA1, MED6, MED8, METTL2A, METTL2B, MGLL, MICOS13, MIF, MLEC, MPDU1, MPG, MPI, MRPL11, MRPL19, MRPL23, MRPL24, MRPL27, MRPL28, MRPL37, MRPL4, MRPL41, MRPL49, MRPL51, MRPL52, MRPL55, MRPL9, MRPS10, MRPS11, MRPS12, MRPS15, MRPS16, MRPS18A, MRPS18B, MRPS24, MRPS31, MRPS34, MRPS7, MRPS9, MRTO4, MSTO1, MT1F, MT1X, MTCH2, MTDH, MTHFD1, MTHFD1L, MTX1, MXD3, MYBL2, MYCBP, MYL6B, NAA10, NACC1, NASP, NAXE, NCAPD2, NDUFA13, NDUFA7, NDUFA9, NDUFAB1, NDUFAF1, NDUFB10, NDUFB11, NDUFB4, NDUFB7, NDUFB8, NDUFB9, NDUFS2, NDUFS3, NDUFS6, NDUFS7, NDUFS8, NDUFV3, NELFE, NGLY1, NHP2, NME1, NME2, NMRAL1, NMT1, NOLC1, NOMO2, NONO, NOP56, NSD2, NTHL1, NUDT1, NUDT18, NUDT21, NUDT22, NUDT5, NUP85, NUSAP1, OPTC, P2RX5, P2RY11, PA2G4, PAAF1, PABPC4, PAICS, PALM2AKAP2, PAOX, PARP1, PCBP3, PCLAF, PCNA, PCYT1A, PDCD2L, PDCD6, PDIA4, PDIA5, PDLIM1, PDXK, PDXP, PEBP1, PEMT, PFDN1, PFKP, PGM3, PHF19, PIF1, PIGT, PIM2, PIN1, PLK1, PMM2, PMVK, PNKD, PNOC, POC1B, POLA2, POLD2, POLDIP2, POLR2D, POLR2E, POLR2I, POLR3C, POP7, PPHLN1, PPIB, PPM1G, PRDM15, PRDX1, PREB, PRMT1, PRMT5, PRPF38A, PSAT1, PSMA5, PSMB10, PSMB2, PSMB3, PSMB5, PSMB6, PSMC3, PSMC4, PSMC5, PSMD1, PSMD11, PSMD2, PSMD4, PSMD8, PSME2, PTPRCAP, PTTG1, PUF60, PUS1, PXMP2, PYCR1, R3HCC1, RAB8A, RACGAP1, RAD51C, RANBP1, RCC2, REXO2, RFC4, RFT1, RFWD3, RNASEH2A, RNASEH2C, RPLP0, RPN1, RPN2, RPS19BP1, RPS6KB2, RPUSD3, RRM1, RUVBL2, SAAL1, SAE1, SCAND1, SDF2L1, SDF4, SDHA, SEC11C, SEC31A, SEC61A1, SEC61B, SEC61G, SELENOS, SHMT2, SIVA1, SLAMF7, SLC1A4, SLC25A11, SLC25A20, SLC25A23, SLC25A5, SLC35B1, SLC35B4, SLC35F2, SLX1B, SND1, SNF8, SNRNP40, SNRPA1, SNRPC, SNRPD3, SNX17, SP140, SPAG5, SPCS1, SPCS3, SRD5A3, SRM, SRP19, SRP68, SRPRA, SRPRB, SRRM1, SSR1, SSR3, SSR4, SSRP1, STMN1, STOML2, STT3A, STYXL1, SURF1, TACO1, TARBP2, TARS1, TARS2, TBC1D1, TBC1D7, TBL2, TDG, TERF1, THAP4, THOP1, TIMM10, TIMM13, TIMM44, TIMM50, TMC3, TMED3, TMED4, TMEM106C, TMEM160, TNFRSF17, TNPO3, TOMM40, TOR3A, TPM4, TPST2, TRADD, TRAP1, TRAPPC2L, TRAPPC6A, TRIM27, TRIP6, TRUB2, TSFM, TUBA1C, TUBA8, TUBB, TUBB4B, TUBG1, TUFM, TXNDC11, TYMS, UAP1, UBE2C, UBE2G1, UBE2J1, UBE2S, UBE2T, UCK2, UFD1, UNG, UQCRC1, UQCRFS1, USP40, UTP11, VARS1, VDAC1, VPS37B, WBP1, WDR18, WDR4, WDR46, WDR54, WRAP53, XBP1, XPO5, XRCC6, YARS1, YARS2, YIF1A, YME1L1, ZC3HC1, ZDHHC12, ZDHHC16, ZDHHC24, ZDHHC4, ZFTRAF1, ZNF511, ZNF593, ZNF688, ZNHIT2, ZNRD2, ZPR1, ZWILCH
